Paper: PMC8599636
Source: Rummagene, which extracts columns of genes from supplementary tables. Genes are given as human symbols even where the study used another organism, and not in the table's order.

Column: NIHMS1736185-supplement-Supp_Materials.docx-0-Specificity
Caption: SLE patients were analyzed by flow cytometry using the anti-human antibody probes listed in **Supplementary Table 1**
Genes (9): CD14, CD19, CD4, CD8A, CEACAM8, FCGR1A, FUT4, NCAM1, PTPRC
